Paper: PMC6754525
Source: Rummagene, which extracts columns of genes from supplementary tables. Genes are given as human symbols even where the study used another organism, and not in the table's order.

Column: dddt-13-3249.nxml--Day
Caption: change of the taste of the re-compounded suspensions as reported in Tables 1 and **2**  Similarity test between samples at different days and the pattern discrimination index (p-value <0.05)D0D1D2D3D4D5D6D7D8D9D10
Genes (6): DIO2, CENPX, UBA7, DIO3, MAB21L3, ACKR2
